Paper: PMC6468544
Source: Rummagene, which extracts columns of genes from supplementary tables. Genes are given as human symbols even where the study used another organism, and not in the table's order.

Column: cells-08-00264.nxml--Gene_Name
Caption: S, V, and W have more specific localization due to their more specific functions (**Table 1**)  Cysteine cathepsins. Overview of cysteine cathepsins, their peptidase activities, expression, and gene names according to the HUGO Gene Nomenclature CommitteeCTSBCTSCCTSFCTSHCTSKCTSLCTSOCTSSCTSVCTSWCTSZ
Genes (11): CTSB CTSZ CTSC CTSL CTSS CTSK CTSH CTSW CTSF CTSV CTSO
